Paper: PMC7905589
Gene lists read by software from the paper's tables and supplementary files (Rummagene). Names were converted to human gene symbols, whatever the organism studied; row order is not kept.

Column: 12964_2020_Article_688.nxml--E3_ligase
Caption: ASC. Upon stimulation by LPS/ATP, IKKα dissociates from ASC. IKK-related kinase, IKKi, subsequently induces S**5**  Inhibitors that target enzymes involved in PTM regulation of the NLRP3 inflammasomeJNK1PKDSykPYK2/FAKFAKBTKBRCC3USP7USP7/USP47
Genes (9): TRAF3 CUL1 RNF125 TRAF6 FBXL2 ARIH2 TRIM31 CBLB MARCHF7

Column: 12964_2020_Article_688.nxml--Target
Genes (6): BRCC3 USP7 PTK2 PRKD1 MAPK8 BTK
